Source: Rummagene, which extracts columns of genes from supplementary tables. Genes are given as human symbols even where the study used another organism, and not in the table's order.

Genes (1063): BRCA1 PSMD2 RBX1 PTMA LDHA CSE1L GALK1 ITGB3BP MCM7 INCENP BRIP1 SRPRB PTTG1 HLTF RNASEH2A DDX39A TUBB ANAPC15 SLC66A2 RANGAP1 CBR1 CMC2 USP1 HMGB1 PSMD1 H1-2 HPRT1 MED27 PSME2 DIAPH3 MFHAS1 SUPT16H PRDX1 RPA2 CBS KIF4A DNMT3B MIS12 DYNC2I2 PPIH LETM1 FBXO5 WDR1 SKP2 ATP6V0B SLC25A19 CD320 ADAM19 CCDC107 IRF8 CENPM ACAD9 SCCPDH NUCKS1 CKS2 SMC3 PGD LDLR HAUS1 RANBP1 PAK1IP1 MRPS34 MCMBP PAICS ASRGL1 SGO2 MTCH2 TMEM109 EIF2S1 PRPF19 BRCA2 CETN2 IL32 SPATA21 MTHFD2 CENPK SNRNP40 CKAP2L HSD17B10 NUDT1 CACYBP PSME3 PCK2 MYBL1 CENPQ RAD21 BLM AP2S1 CALU SPAG5 NTHL1 STIP1 CSTF2 GNA15 PSMG1 IPO11 GGCT EIF4A3 ECI1 CCNB1 CCNA2 PIR SNRPB HDGF FANCI ZWINT AKR1A1 POP5 PSMD8 ELOVL6 SKA1 H2BC5 CBX3 GINS4 BUD13 ATP1B3 SNRPG GPAT3 ESPL1 GBP1 TOX2 RP2 SFXN2 CYC1 PMM1 SNRPD3 PLEKHB2 FASTKD4 EBP CDCA2 CHLSN SLC25A10 LSM5 SPDL1 RSRC1 TRAT1 CENPI NUP43 TNFRSF18 ALDOA TTF2 CENPS ALYREF LSM2 MRPL15 AIFM1 RER1 NDUFB6 ESCO2 GTF2H3 YEATS4 H2AC20 ZGRF1 CEP55 SLC19A1 BYSL CENPA FGD2 SCD SPTLC2 ASF1B TPM3 CDK5RAP1 GOT1 POLA1 CCND2 MKI67 STMN1 SFMBT1 CLSPN UGP2 MRPL16 UMPS TMEM160 BTBD6 CREM DERL2 NAXE SELENOK HMGB3 TPX2 EFTUD2 PNPT1 UBE2T MAPK11 NTMT1 CTSC WDR76 INAFM1 MRPL23 HIRIP3 PAXIP1 HAX1 FAM111A PRELID1 STN1 ELP6 TNFRSF8 SLC1A5 UFD1 GRAP2 DAZAP1 SRSF7 RCCD1 SRFBP1 LRP8 AGTRAP SQOR NAA10 NDUFB2 GINS1 NUP205 C9orf40 HNRNPD DDIAS TMEM106C CCT7 MRPS33 PRMT1 PAK1 UBE2C SAR1A IFT25 YBX1 CCT5 CDK1 ODF2 ATP5MC1 RMI2 TMEM126B GSTZ1 RHNO1 SF3B3 POLA2 BIRC5 CTH DNAJA1 NUP93 COX7B LIN52 REX1BD NUTF2 CHCHD1 CCDC167 TTK PRMT3 RBM3 CHAF1A REEP4 EIF3C RNF207 CENPU C17orf75 MELK NME4 RNF167 DNAJC9 UTP11 ABHD10 CDT1 UQCC2 NDUFS7 LAPTM4B EXOSC8 MOCS2 IDH2 HMMR NIBAN2 HPGD GGH UQCRC1 MARS1 TMED8 UBA2 UPP1 WDR4 NARS1 TNFRSF1B TOR4A PKM CKAP5 ZWILCH KIAA0040 LUC7L2 MRPL55 RRM1 NDUFB9 PSMA7 COMMD4 POLR1E SPATS2L COX7A2 IFT22 LYRM4 IFRD2 CCNE2 SLC25A5 SCMH1 GTPBP3 RFC5 CENPF ANKRD35 MRPL18 FBXO6 INIP SELENOW SLC35F3 SLC4A10 CENPX HAT1 SHCBP1 CRELD2 TMPO IMMP1L KAT2B NUP107 SLC16A1 SERBP1 MTHFD1L BZW1 ARL2 ACSL3 ACAT2 MCTS1 PHLDA1 TXN LSM4 APEH ATAD5 SAAL1 LMNB2 SERHL2 KANTR RBL1 POLD1 CCR2 RELT ASPM SLIRP PGK1 FAHD2B RPA3 PMVK UBE2V2 GLRX2 SRSF1 RCC1 LSM6 POLR2H PARD6A KIF20B CENPE POMT2 NUDT21 PSMB6 LRRC3 BTG3 LRRC59 PSAT1 MCM2 DERA PSMC5 BUB1 POC1A KNL1 HJURP KIF2C STK26 CHTF18 SSRP1 FANCD2 TIMM50 NQO1 SSNA1 JMJD4 ENDOD1 KARS1 HMBS RRP8 ACTR10 PBK VRK1 CIT STIMATE-MUSTN1 NUDT8 KIF23 NUF2 PPIB SNRNP25 DNAJC15 PRIM1 GSTCD CLU POLR2E CBX1 MYL12A RACGAP1 CENPH KNSTRN EEF1E1 MYL6 HMGXB4 RAB11FIP1 LMNB1 CDCA3 NANS PPP2CB UROS NEURL1B GRPEL1 MRPL12 COX17 DEPDC1B ANLN CBFB RMI1 ING2 GPN3 ACYP1 STAU2 CHEK1 CDKN2C PBX3 SLC5A6 ATP5MF RAN ICMT FAM111B HSPD1 STIL HBEGF PKMYT1 SEPTIN8 BOLA3 FIRRM DTYMK CCDC28B SUCLG1 PIMREG NPM3 NETO2 CFL1 HDGFL3 MMD ARL3 SH2D4A EXO1 MRPL14 NASP TRNAU1AP STOML2 CHAC1 HSP90AA1 BLVRA TMEM237 ATL3 AMDHD2 PHF19 RFC4 NOP56 SMC4 DKC1 CKAP2 ACTG1 WARS1 SPC25 COA3 HMGA1 SRSF3 LRRCC1 LIG1 HYCC1 NEK2 MTFR2 TPI1 SKA3 DLGAP5 H4C3 NDUFAB1 GTSE1 PUM3 LFNG GARS1 HSP90AB1 CCNE1 SLC52A2 ATP6V0E2 CYCS NDUFS8 NUP85 MZT2B ARPC5 EZH2 MRPL13 SLCO4A1 TKT NEFH EXOSC2 SAP130 FASTKD1 CCT2 TIMM10 HAUS2 TACO1 ATP5PO SDF2L1 SLC26A4 TUBG1 TUBB6 TCF19 AK2 ADCK2 ARF4 TSPAN4 PSMG3 NCAPH HNRNPAB ILF2 AURKA SNRPC MEA1 IARS1 TRIP13 RFT1 CEP295 NDUFA9 SLC16A7 FRMD5 SNRPD1 NDUFAF8 AURKB MRPS12 CDK2 RECQL POP4 POLQ KLHL12 TCP1 HYOU1 THOP1 SENP1 MCM10 LSM3 TMA16 ATAD2 BATF PLK4 MDH1 IL18RAP TMEM250 NICOL1 SEC13 ORC6 MRPL24 HRAS IMMT MOB1A MRPS25 CDK4 VDAC3 DRG1 NAA38 USP14 NDC80 CDC25C SNX10 PGP NUP58 RBBP8 RFLNB PHLDA2 MACROH2A1 BUB1B MAP1A ACTL6A MRPL58 SLC25A39 RPL26L1 TEDC2 GMNN CIAO2B TIPIN ECT2 ATAD3A CLTA GPC1 H2AZ2 COX20 SCFD2 CISD1 SHMT2 RFX2 CHCHD10 EMC8 BANF1 MRPL35 AP3M2 ASNS E2F7 GADD45GIP1 SLC2A8 DBF4 ATG10 KIF20A TMEM14B PPM1G IFI27L1 FBXO22 COQ2 RPL39L THAP7 XRCC5 PXMP2 PFDN2 NUP155 DUS1L VBP1 DEPDC1 CMSS1 PA2G4 WDR62 ADAM15 ATP5MJ RAD51AP1 BAD DTL IDH3A HSPA14 COMTD1 TIGD3 PHTF2 CDKN1A PPP1R14B STX3 KNTC1 NCAPD3 OSGEP TRAF2 NOP16 TMEM98 COX5A MRPL51 TPGS2 MAP3K20 ATP5MC3 CHEK2 SIVA1 HSPH1 TALDO1 BRME1 DBI RRM2 WDHD1 TTLL4 NUSAP1 DUSP5 H1-5 MRPL11 CCDC150 TMEM18 TOR3A EIF4EBP1 PRDX4 LAS1L TMEM97 WDR18 CBX2 UBE2A HMGB2 CHORDC1 PDCD5 HSPA5 RUVBL1 MAP2K4 DCTPP1 MCM4 SLC25A11 DNMT1 SRR ST3GAL4 TIMM13 TPM4 CMPK2 RANGRF CHAF1B LRRC45 PDCL3 ADSL SAE1 TARS1 PSRC1 OGFOD1 RAD51C CEP57L1 MPP1 CCNB2 PRC1 JPT2 E2F8 CIITA TROAP MCM5 TIMM21 FN3KRP ATG3 PLK1 BRIX1 WEE1 CAD ACRV1 MRPL17 SPOUT1 DPF3 RFC3 GTF3A TEX30 PDIA3 C19orf47 BRI3BP PSMA4 KIF22 CHRNA5 FH RPL22L1 ISOC2 XRCC6 IL17RB GET3 NCAPD2 SASS6 RRP7A ORC1 METAP1 ANXA2 ACTN1 SORT1 ATP5IF1 TEDC1 IPO5 PSMB5 PIN1 POLE4 DESI1 FHOD1 UBR7 CCDC18 SEM1 NCAPG2 PRDX3 POGLUT3 TIMM8B STK16 POP7 TOMM40 RPN1 HILPDA TSR1 SLC20A1 H1-3 CDC6 DHX15 CBX5 FANCE HADH TMEM147 GFUS NDC1 MICB APOO NCAPG FUBP1 RNF157 GSTO1 LRR1 PHF5A CCP110 CENPW MSH6 EXOSC9 SMC2 SNRPE EXOC5 BARD1 RBBP7 SLC29A1 MEPCE GSS PMF1 TIMELESS CFAP20 BCAS4 HLA-DMB H2BC4 NOC3L POLD2 POLE3 PKNOX1 CTPS1 WDR54 ELOC HSBP1 SMS NOSTRIN NCAPH2 ACTR3 TTC16 PEA15 KATNBL1 POLR3K FARSA NEIL3 EMG1 CCT6A H1-4 IMPDH2 RAD51 SEH1L AARS1 CHCHD2 SMC1A PKP4 CETN3 GZMB MAD2L2 RFC2 TRAPPC2L GNL3 UTP20 CDC20 DUSP6 NME1 MZB1 DPP4 CDKN3 RAB8A CCT8 PRPF38A MLH1 RAD23A IFT56 DDX11 GPD2 L3MBTL2 ACTB SAMD1 POMP UNG ARPC2 ARPC5L IQCE MED24 AHSA1 EIF2S2 ECHS1 HCCS DUT MRPL27 SRM TYMS MRPL20 KIF14 SLC38A5 UBAC1 PIM1 HAUS8 CSNK2A1 KIFC1 POLE2 HLA-DRA MIIP ISG20L2 PSMB2 FIGNL1 FAM161A PRMT5 VCF2 SUV39H1 GINS2 MRPS16 DPYSL2 RBMX SNRPA KIF15 HTATSF1 MAGOHB NHP2 USP39 H2AZ1 NDUFA11 HSPE1 TP73 CEP128 LANCL2 CDCA7L HIGD1A LBR TFDP1 NDUFS6 RAB3IP MXD3 YIPF6 MAGT1 ZNF593OS IKZF4 MRPS26 YWHAE DPP3 IL13 RB1 CLBA1 ERH PPIA CHID1 PSMD14 UQCRQ BORCS8 MCM3 CYB5A FANCG CTNNAL1 NDUFC2 CIP2A CCT3 TPRKB MSH2 CDK2AP2 PSMC3 GSTP1 PDIA4 BATF3 ABI3 COX6A1 FAH RNASEH2C MIS18A ERI1 KIF11 TIMCC MND1 KNOP1 VPS29 PARVB NEDD9 BCL2L12 CD300C YWHAH MCM8 NDUFAF2 FARSB C21orf58 SAMM50 NDUFA6 HNRNPF PCNA RECQL4 MYBL2 ROMO1 ECHDC1 CDCA7 GPATCH4 VARS1 FEN1 GPAA1 WDR12 IQGAP3 FTSJ3 ENO1 DFFA CKS1B UBE2M DEK DNAJB11 COLGALT1 GLO1 TOP2A LRRC42 ATP5PF CDCA5 ARHGAP11A DNAH11 PTBP1 HEMK1 KPNA2 ZNF346 C11orf24 HCFC1 HLA-DRB1 POLR2L NELFE HSPB1 HNRNPA2B1 TRAPPC4 IL5 PAFAH1B3 TK1 ATAD3B ATP2A2 UQCRHL SVIP ANP32E ZCCHC17 PDIA6 TACC1 TACC3 SRSF2 SKA2 NUDC ACLY TESC MRPL52 PSMC1 POP1 MICOS13 SUMO3 SUZ12 HELLS TRIM28 EBNA1BP2 UQCRH PRR11 HSD17B12 COPRS MAPKAPK3 CDCA8 PCLAF AFG2A TXNDC17 ATOX1 UCHL3 EME1 BCCIP ACOT7 MRPL37 POLR1G MRPS10 CDC45 LAGE3 RPS27L MLEC SFXN4 PHGDH CCDC34 NSD2 SPC24 CEP152 ANAPC11 DCXR CALR PMAIP1 FAF1 HROB TICRR H2AX MCM6 JPT1 SOD1 POLD3 TOPBP1 MTHFD1 MANF COPS3 UCHL5 SOCS2
Column: mmc12.xlsx-DEG_IFNb-Unnamed_72

Genes (1063): FIRRM TEDC1 NDUFS8 GSTCD TMEM109 NQO1 FAH POLD1 YBX1 ATAD3B ATP5MC3 SNX10 ACOT7 PIN1 HSPB1 PHLDA1 MICB SPOUT1 MANF PUM3 BANF1 NEK2 RFC5 SF3B3 PBX3 IPO11 RSRC1 COX20 POLQ KIF20A H2AC20 IMMP1L KANTR MCTS1 SAE1 TUBB CD300C FTSJ3 UCHL5 SNRPB WDR4 UHRF1 CDK4 LAPTM4B HROB PAICS PKMYT1 TPRKB ANKRD35 CLU KATNBL1 GRPEL1 TMPO CCT7 LIG1 FGD2 RPL26L1 PXMP2 KIAA0040 HSD17B10 TRAPPC2L PSAT1 DUS1L NUTF2 WEE1 RBX1 SLC52A2 EFTUD2 RUVBL1 ADCK2 TMEM250 SPAG5 HSD17B12 SNRNP40 ADAM15 TCF19 MRPL12 MKI67 NUCKS1 COPS3 LETM1 CCNA2 THOP1 TTLL4 CTSC RCC1 TYMS MRPL17 GPD2 MSH6 WDR12 RFC3 C21orf58 GBP1 IQGAP3 TSPAN4 HCCS PTBP1 CDK1 CKAP5 LRRCC1 REX1BD TP73 PSMB2 PMVK ARHGAP11A CHTF18 MRPL51 RPL39L MRPS34 ASF1B PLK1 HPRT1 RRM2 NUDC CDCA8 SUPT16H MCM3 IDH3A TMEM97 TIPIN CSTF2 H2AZ2 ATP5IF1 HSPE1 MRPL15 SLC1A5 H2AC16 HAUS8 CENPH RANGRF RAB11FIP1 PMAIP1 TOR4A PPP2CB UBAC1 XRCC5 COPRS KIF23 SRPRB FMC1-LUC7L2 RNF167 FANCG TMA16 SSNA1 CDCA3 L3MBTL2 PHF5A UBR7 C17orf75 IQCE LRRC45 ACAD9 CALR MRPS12 PAK1 CMSS1 COMTD1 FHOD1 BTBD6 TMED8 KNTC1 PHLDA2 LRRC42 YWHAH MCM5 PSMD2 FANCD2 CEP55 GTSE1 BUB1B MIS12 CENPW PSME3 CBX2 ISOC2 RER1 NETO2 METAP1 HYCC1 SAAL1 LFNG NCAPG2 DDX39A STK16 NICOL1 RP2 MTHFD1 SAP130 SERHL2 PSMB6 SMC2 TXNDC17 BCCIP LAS1L COLGALT1 NELFE H1-3 MIS18A SNRPD3 KIFC1 TKT NIBAN2 IRF8 UROS HJURP MZT2B H1-5 RAD23A FN3KRP MRPS33 ASNS SLC25A10 NEFH DERL2 KNL1 NUF2 GTPBP3 HLA-DMB EMG1 TXN NHP2 RNF207 SFXN2 CD320 NDUFB6 EIF2S2 TOR3A SPC25 GSS POGLUT3 IL17RB RMI1 INAFM1 PCLAF NUP107 TALDO1 CCT3 ACTR10 LMNB1 NEDD9 NPM3 FAM111A ERI1 BORCS8 MND1 ATP6V0E2 SLC25A19 ARL3 CHCHD1 LRRC3 NDC80 TESC RBL1 MAD2L2 SKP2 CYC1 LDLR TRAPPC4 LMNB2 CLBA1 GPATCH4 STK26 LRR1 SFXN4 ZNF346 CKS1B TPX2 IL18RAP OGFOD1 CHORDC1 APEH SRSF1 SPTLC2 PAK1IP1 LDHA NUDT8 ECT2 AMDHD2 HSP90AA1 EXOSC8 RBBP7 SUV39H1 ATAD3A GNA15 HAUS1 PLEKHB2 HSPD1 SLC16A7 MAGT1 CENPA UPP1 IFRD2 MEPCE CTPS1 PTMA STMN1 NAXE PCK2 SH2D4A SLC26A4 UBE2T TOP2A PGD RAB8A SUMO3 CAD SSRP1 FARSA TNFRSF18 STOML2 POLD2 CENPK TRNAU1AP PBK GADD45GIP1 CDKN1A POLR2H ATAD5 DCXR RMI2 ATP6V0B ATP2A2 PRMT1 C11orf24 MACROH2A1 MTHFD2 PDCL3 C9orf40 FEN1 LSM6 SCD NTMT1 IL32 GPAA1 MLEC SRFBP1 MYBL2 ACAT2 SPATA21 H4C3 BUB1 CEP57L1 DNAH11 THAP7 NASP RAD51C PMM1 PRMT3 ACYP1 SCMH1 FAHD2B UFD1 MRPL37 GINS2 FAF1 POP4 GLRX2 ILF2 MRPL35 DKC1 H2AZ1 HAT1 CDKN2C H2AC14 PRPF38A NCAPD3 ASPM BTG3 KIF20B HLA-DRA PPM1G SELENOK POMT2 SKA1 CHID1 PSRC1 TIMM21 SRR ANP32E UBA2 INIP HNRNPF DRG1 KNSTRN CEP295 ENO1 RAD51AP1 TADA2A CCP110 POLR2E CMC2 HMGXB4 IFT22 KIF15 LANCL2 SLC29A1 UTP11 SAMM50 CHAF1A IMPDH2 ATG3 AP3M2 ACTG1 LRP8 CCDC150 NOC3L RRP7A MRPL16 KNOP1 LSM2 MYL6 NDUFC2 GFUS ATP5PO AARS1 YIPF6 TMEM98 RFX2 LYRM4 MCM6 SLC25A39 LSM3 TMEM160 CETN2 COX6A1 EXO1 BRCA2 TACC3 PRR11 ATP5MJ GALK1 KLHL12 COX7B H2AC8 SRSF7 TPM3 PFDN2 PKP4 CYCS PCNA TIMM8B TMEM126B MRPL27 ITGB3BP RPL22L1 SGO2 BCL2L12 SKA3 UBE2V2 CDCA2 ANXA2 DPP4 TNFRSF8 HMGB2 PKNOX1 PRELID1 DPYSL2 HADH HMGB1 DUSP6 RBM3 IFT56 HNRNPA2B1 HMBS POLR2L H2AX SQOR SLIRP MAGOHB AP2S1 PDIA6 PSMC3 TOPBP1 RECQL4 E2F7 PTTG1 CHAF1B SNRNP25 GNL3 NAA38 HTATSF1 FRMD5 NDUFA11 EBP GOT1 OSGEP RNF157 CENPM SPATS2L AK2 GRAP2 BRIX1 CHEK1 NDUFAF2 ICMT RRP8 CRELD2 MRPS25 BOLA3 E2F8 COX17 GGCT TMEM18 VPS29 PRIM1 JMJD4 WARS1 REEP4 SLC2A8 MCM4 TUBGCP5 IARS1 UQCRC1 CDK5RAP1 AURKB NOP16 ADAM19 DYNC2I2 PLK4 HDGFL3 RPA2 KAT2B MRPL13 HIGD1A SLC66A2 NDUFS7 DPP3 MRPL52 SEH1L NCAPH RFC4 PAFAH1B3 SLC25A5 SLC16A1 CTH CBX5 NANS TFDP1 DNMT1 MFHAS1 TMEM147 UBE2M UTP20 ABHD10 GSTO1 H2BC5 DFFA EZH2 MELK HSP90AB1 KIF4A SRSF2 H1-2 NTHL1 NEIL3 EIF2S1 ACTL6A BATF TMEM14B CBX3 PIMREG HBEGF NOSTRIN PSMG1 USP1 SAMD1 UGP2 CFL1 SCFD2 COQ2 STIMATE-MUSTN1 MED27 MRPL24 SORT1 SLC35F3 RECQL CDKN3 NDUFA9 MRPL14 BATF3 PRC1 HCFC1 ESCO2 AIFM1 PIR DUT CKAP2L NUP58 RCCD1 JPT1 CHCHD2 ECHDC1 WDR54 MRPL55 TRAF2 RBBP8 HNRNPAB POLR3K DNMT3B RNASEH2C PPIB DUSP5 STAU2 CCNE2 MCM10 MRPL20 RPS27L KPNA2 MRPL23 TACC1 HELLS SCCPDH SRM MAPKAPK3 ING2 DESI1 ATP1B3 SMC4 TTK PPIA NUP155 TNFRSF1B TPGS2 PEA15 EXOC5 CIT TMEM106C PA2G4 EXOSC9 EME1 STIP1 HMGA1 DPF3 ACRV1 KIF11 DAZAP1 RHNO1 CENPF CACYBP POLE3 TIMM10 TSR1 EIF4A3 EIF3C GINS1 CDCA7 CCNB1 TIGD3 BRI3BP PRDX4 PSME2 MAPK11 CENPQ RAD21 PDIA3 EEF1E1 TTC16 SLC4A10 ELOC CDCA5 MXD3 MEA1 POP7 CDK2 MOB1A CDK2AP2 PSMD14 MTFR2 SASS6 RPN1 STX3 CLTA BLM SHMT2 IMMT FASTKD1 CLSPN RELT MLH1 IKZF4 PSMD8 ROMO1 TUBG1 PKM CENPU BRIP1 WDHD1 DLGAP5 RBMX AGTRAP RRM1 UQCRQ PGK1 ZCCHC17 PPIH DNAJC15 ATG10 SUZ12 RANBP1 MCM8 CKAP2 PIM1 SVIP RANGAP1 PSMA4 CENPE CBS FIGNL1 RAN KIF22 BLVRA PRDX1 PSMB3 CHLSN TUBB6 SKA2 POLA2 MICOS13 ATAD2 PRDX3 MYBL1 FUBP1 LSM5 HILPDA SLC5A6 TOX2 GLO1 MCM2 MTCH2 ATP5PF ASRGL1 ISG20L2 RACGAP1 CDT1 SLC38A5 PAXIP1 AFG2A WDR18 TACO1 HLA-DRB1 KIF2C SERBP1 UMPS LRRC59 MMD SPDL1 UQCC2 ALYREF WDR76 SIVA1 FH MCM7 GMNN LAGE3 TCP1 RAB3IP GSTP1 LIN52 CBR1 ZWILCH SAR1A SHCBP1 ADSL ARPC2 ANLN CKS2 NUSAP1 MTHFD1L PRMT5 CDC20 PSMB5 GPN3 CALU DIAPH3 LBR GET3 CCDC28B SMS STN1 POLR1G CCDC167 PARD6A C19orf47 TARS1 SRSF3 EMC8 LSM4 SMC1A EIF4EBP1 ATL3 EBNA1BP2 NOP56 CSE1L CHAC1 BAD CCDC34 TIMELESS SEC13 NUP43 NDUFAB1 STIL TPI1 HSBP1 KIF14 NUP93 HNRNPD NUP85 FANCE FBXO5 H2AC4 ACTN1 CCT6A CDCA7L WDR62 CEP152 SOD1 HSPA14 MED24 ARL2 BRCA1 ODF2 PMF1 IFI27L1 GINS4 AURKA IL5 APOO POP5 TK1 TTF2 H1-4 BRME1 CDC25C FAM111B POLD3 HLTF NDUFB9 MYL12A RPA3 VRK1 NCAPH2 SFMBT1 SLC25A11 UNG COX5A MIIP COA3 ESPL1 RAD51 DNAJC9 VBP1 RFLNB CBFB POP1 YWHAE MPP1 COMMD4 KARS1 HPGD DTL YEATS4 SNRPE SOCS2 CCDC107 GGH IFT25 CCNE1 GTF2H3 MRPL18 DHX15 USP39 HMMR DEPDC1 DERA CIAO2B CFAP20 MAP2K4 RFC2 NDUFA6 ENDOD1 PDIA4 SPC24 DCTPP1 TRAT1 ACTB CCNB2 DNAJB11 POMP FAM161A POLA1 POLE4 GTF3A MSH2 PGP CDC45 MZB1 ANAPC15 DBI TPM4 XRCC6 HYOU1 ACLY IPO5 PSMC5 MAP3K20 HMGB3 SLC19A1 ST3GAL4 DDX11 GSTZ1 ECHS1 CISD1 PSMD1 NCAPD2 ATP5MF NDUFB2 PSMA7 MRPS10 BYSL SLC20A1 RBM8A FANCI TIMM50 SNRPD1 NARS1 HDGF CETN3 CISD3 PSMG3 NDUFS6 TRIM28 RFT1 MRPS26 TOMM40 NUDT21 MDH1 SUCLG1 BZW1 ERH MRPL58 TROAP POC1A DNAJA1 AKR1A1 CCR2 ECI1 BCAS4 PDCD5 ARF4 UCHL3 CCT8 AHSA1 ELP6 PARVB ACTR3 CCND2 CIITA SNRPG DTYMK NCAPG HAUS2 BARD1 IDH2 FBXO22 NME4 HIRIP3 FASTKD4 PSMC1 NDUFAF8 VCF2 IL13 ACSL3 COX7A2 SNRPA TIMCC MOCS2 CIP2A DDIAS POLE2 PHF19 RB1 CMPK2 NUP205 NUDT1 TIMM13 UBE2C CREM SELENOW USP14 CHCHD10 TRIP13 NDC1 TEDC2 ATP5MC1 ALDOA MRPS16 ZWINT MRPL11 GPC1 EXOSC2 PRPF19 WDR1 CCDC18 ANAPC11 ARPC5 VDAC3 CHEK2 UBE2A DEK PHGDH MCMBP CBX1 TICRR NEURL1B KLHL23 SMC3 CCT2 TMEM237 INCENP PHTF2 CTNNAL1 CSNK2A1 HAX1 PNPT1 CHRNA5 HSPH1 BUD13 GZMB ELOVL6 SDF2L1 CENPI ZGRF1 UQCRH SLCO4A1 FARSB CEP128 BIRC5 VARS1 FBXO6 POLR1E ARPC5L RNASEH2A PPP1R14B CCT5 ORC6 ORC1 NSD2 NAA10 NME1 MAP1A SENP1 DBF4 CDC6 SNRPC TEX30 ABI3 HEMK1 CYB5A DEPDC1B ATOX1 HSPA5 HRAS
Column: mmc12.xlsx-DEG_IFNb-Unnamed_79

Genes (10): APBB3 ABHD3 SLC7A11 LUC7L PGGHG NKTR LIG3 FMNL1 ACACA IREB2
Column: mmc12.xlsx-DEG_IL-15-Unnamed_7

Genes (588): KDM3A METTL25B NUMA1 ADGRG5 REV3L ST8SIA6 TCP11L2 RPS26 CD5 ZDHHC14 PLEKHG3 PSEN2 GALT MLXIP ABHD4 SCPEP1 TMEM42 TTLL3 D2HGDH JOSD2 DENND2D ZNF692 FAM111A PCYOX1 SH2B1 PCNX1 EVL HSD17B4 ZDHHC8 CASP8AP2 ANKRD36 KCTD7 FOXP1 NOL4L USP20 ABCC10 ORAI3 MOB3A NCK2 PRKCA SDHAF1 CKAP2 CYTH1 YPEL2 ZC3HAV1 SLC44A2 SMC6 TMEM107 THAP11 PHKB TSEN34 PER1 LENG8 ZBTB1 FOXJ2 HOPX TACC3 FCSK MRPS34 NAA16 ATG10 CRTAP LLGL2 PSTPIP1 ZC3H12D DAPK2 PYHIN1 EZH1 ANKRD36C EEIG1 TOM1 FOXK1 SOWAHD EPB41 DIS3L INPP4A LHPP NBEAL1 MRNIP PLEKHA1 RCOR3 BTN3A3 CATSPERB CYTH4 TMEM63A SERPINB9 ATM HERC1 NIPAL3 SIDT2 MYO18A EHMT2 DFFB TET1 MED29 CUL9 NLRC3 UBASH3A HMOX2 THRA ABCA2 ACVR2B GALNT11 IL24 BRD3 ABTB1 MYO1F PRR5L BIVM RBM43 PPP1R3E PCMTD1 MIMS2 SEPTIN9 TPCN1 TMEM245 RNF214 MST1 RASSF3 MYO1G FBXL5 CBX1 SPEF2 CROCC RBM38 WIPI2 FLOT2 PGPEP1 LRRC8D DGKZ RPRD2 R3HDM2 CCDC88C PIF1 PBXIP1 PDCD7 GFPT2 ITGA6 PNISR BIN1 ZBP1 TMEM91 PLCB2 MAP4K1 GLCCI1 MAP7D1 NPRL2 OBSCN NPDC1 CARD8 LTB4R APBB3 GNAO1 INSIG1 RFX7 SNED1 STK38 ZMYM3 GIMAP1 ADCY7 RASA3 NUSAP1 PCNA NHERF1 CCNG2 NCALD ARL3 ZDHHC7 UCP2 GAMT FAM117B FANCG PNRC1 PPP2R5C TENT4B ANKRA2 ADRB2 CDK19 NKTR TMEM204 PMS1 NISCH ARID4A ARID3A TMEM94 ANKS3 YPEL3 TNFAIP3 ABCC1 ZNF92 PHACTR2 CASP8 AGAP3 MRPL34 TTLL5 GALM PINK1 S1PR1 ERCC5 JMY UHRF2 POLH FLI1 VNN2 MAP2K3 PCMTD2 LETMD1 SESN1 FBXO32 FDXR PNPLA6 ANKH SDR42E2 USP48 ZNF683 FAM8A1 PHF20 CDKN1B VILL CCDC28A SNTB2 WASHC2C KIZ LRRC8A NAAA POU2F2 H2AC6 CDC25B NXF1 ABLIM1 NLRP1 SNRNP70 TMCO4 SLC27A3 SYNM MKNK2 TRIM23 AHI1 MAP3K3 SLC2A4RG MVB12B TCF7 SRSF5 ACSS1 ETHE1 VPS26B MIS18BP1 MADD FOXO4 PLD3 PGGHG FRAT1 MIDEAS TM7SF2 RECQL5 KLHL17 TPP2 DUSP1 CASP6 NR2C1 ZNF862 CPSF1 EME2 SBK1 OSBPL5 SLC25A42 PRR5 TSC22D3 SMC4 BLTP1 ITGAX MPHOSPH9 ASB2 GPD1L HSDL2 HMGB2 MTERF4 VCL BRD8 FBXL19 TENT5C BRCC3 MMS19 ITPKB LAX1 ELMOD3 XPO1 PDCD4 TPP1 P2RX4 DPEP2 SIRT5 BCL11B SIN3B P4HTM TRABD TTC31 TEX264 PDK2 TBCD MAP2K6 LBH DNAH11 SLC12A9 MGAT4A MED12 MIB2 FAM78A C1orf35 NIN THEMIS2 UBA7 SORL1 MRFAP1L2 NME3 CCR3 ADA NR1D2 MCM7 LY9 KLHL24 KDM8 SNRPA DGLUCY TUBG2 COQ8A MARCHF9 ZNF440 GLB1 FCHSD1 LMBR1L CAMK2G DZIP3 STAT5B FAM193B BIN2 HIP1 FLYWCH1 KMT5C PPM1L TMEM181 HEATR5B ERN1 FBXL15 BACE1 PLEKHF1 ANKRD36B REL SFI1 ADGRG1 CEP68 MAPRE2 PCYOX1L DCK EGLN3 SLFN5 CACNA1I USP28 CDIPT SNRNP48 XKR8 CAMK4 CIZ1 HPS3 GRAMD1A PROK2 CD3G UCN ADD1 SMAD3 SUSD1 ARHGAP9 HKDC1 KLHDC3 PLCH2 SYNE1 TARBP1 GMDS CNNM2 RBL2 TGIF1 KIF22 TSEN54 SPTBN1 TRAF3IP3 TMT1A PIEZO1 KMO ZYG11B JAML RIPOR2 RGS14 COG4 THEM6 TSHZ1 ACAD8 DCP1B RCSD1 CAT IRF3 UBR2 BCL2L11 ANAPC4 BCR PIDD1 TUT4 SPG7 PCED1A ZMYND8 SERINC5 VSIG1 GADD45A CEP164 KLRC2 SAMD3 RNPC3 CCDC69 GMNN ATG14 ADIPOR1 IL23A SUPT4H1 GTPBP3 TMPO MARF1 C1orf21 MT1F BBS1 OGT MAGEH1 TBC1D22A BICDL1 SSBP3 GIMAP4 PTPN6 ATG16L1 LDLRAP1 PACS1 POLG2 SGSM2 HEXIM1 BAD LZTS2 XPC PASK CARMIL3 MBP ELF2 CNPY3 ABCD4 ATG16L2 ARHGEF18 CDCP1 STARD9 INF2 BRD3OS SMC2 WDR48 ATG2A TM7SF3 WDTC1 NMT2 CIAO2A TRIM46 SUFU TBC1D17 BTN2A2 MINDY2 NTHL1 ANKZF1 FAM229A CD8B BTN3A1 UNG RAB11FIP4 ARGLU1 KLF3 TGFBR2 APOLD1 PARP10 CCM2 ZMAT5 REPIN1 WASHC2A HDHD3 NUAK2 DNAJB1 HAGHL OSBPL7 ALDH3A2 SAMD1 XYLT2 TMEM120B S1PR4 MT1E HBP1 SDCCAG8 IL7R KAT7 ABCA7 FBXO9 VAMP2 PARP8 INPP5D KBTBD3 PTPN22 ANXA4 RSRP1 FOXO3 UNC13D FYB1 SLC6A6 TMCC2 SNX20 AHRR CREBRF DIP2A DLG3 JAKMIP1 BNIP3L RSAD1 FGD3 PCID2 F2R GALNT2 KAT6B ING4 IL16 TSPAN18 PIK3R1 NLGN3 RAP1GAP2 FAM217B ZNF292 ULK1 FOXN2 GPR132 RGS2 PCNX2 STK36 APBB1IP STAM KMT2A ATP8B2 RASGRP2 BTN3A2 HDGFL2 AGO4 CNPY4 TCAF2 CXXC1 ANKRD13D KLF2 MPRIP IL17RA MIGA2 SIRAL2 GAS2L1 CCDC66 DBP USP21 ABCC5 EPHX1 SFXN3 LRRC37B CAPS TSPAN32 MYLIP CBX4 SDHA DTYMK CBR3 PHYH CLDN15 ARHGAP45 PRUNE1 PHF3 OCEL1 MINK1 MXI1 ZBTB38 APBB1 TBC1D14 RGS1 ZNF384 ZNF224 UPF3A CDCA7
Column: mmc12.xlsx-DEG_IL-15-Unnamed_10

Genes (590): BICDL1 PCNX2 SMC2 DCAF8 TPP1 TUBG2 HSDL2 SIN3B ACSS1 ERCC5 MT1F APBB3 ANKZF1 TOM1 DAPK2 CCDC69 HIP1 SAMD3 PARP10 BCL11B HSD17B4 ZNF384 ANKRD36 YPEL2 FANCG REV3L LRRC8A TBC1D22A ANKH ZNF440 ATG2A EZH1 PCNA TENT4B PIF1 UBASH3A GAMT PLCH2 KCTD7 KAT6B CDKN1B MINDY2 SLC6A6 NLGN3 SYNE1 TMT1A SPEF2 LY9 NIPAL3 THRA PNRC1 ADGRG5 SLC12A9 VNN2 PCED1A TBCD RSAD1 CNPY3 LBH KDM3A KLHDC3 SNED1 HDHD3 CYTH1 KIF22 PARP8 RNF214 CDC25B ZMAT5 HMOX2 BCR CDCA7 NBEAL1 INPP4A PLCB2 FAM229A PHYH KDM8 SPTBN1 ANKRD36C TBC1D17 REPIN1 TPP2 MXI1 TET1 AGAP3 H2AC6 ZBTB38 CIAO2A SERINC5 DNAH11 POU2F2 SIDT2 OBSCN BBS1 WIPI2 GIMAP4 PINK1 TUT4 SLFN5 CD3G LAX1 METTL25B SBK1 XKR8 EPHX1 ZNF292 NME3 AHRR RSRP1 SCPEP1 R3HDM2 FGD3 NXF1 ZDHHC8 MRPL34 FBXL5 BIN2 BCL2L11 IL24 ADIPOR1 PBXIP1 MYLIP ARGLU1 XYLT2 OCEL1 OSBPL7 RIPOR2 SNTB2 FOXK1 TENT5C HPS3 CAT ATG16L2 GMDS SDHAF1 BIVM FLI1 DLG3 ABCA7 FAM117B RPRD2 RNPC3 GAS2L1 ARID3A TSPAN32 PLEKHA1 EVL THAP11 CNPY4 ATP8B2 CYTH4 RGS14 SLC25A42 NR2C1 FAM217B TMCC2 MYO18A NPDC1 CAMK2G TRIM46 ARHGAP9 LTB4R MED12 TCAF2 CATSPERB CCDC66 DUSP1 SNRNP48 BRD3OS DENND2D ACAD8 CDK19 VSIG1 FOXO4 KMT2A PSTPIP1 CNNM2 TRAF3IP3 MCM7 NOL4L RGS2 NHERF1 CREBRF ZNF224 UCP2 DTYMK PLD3 TMCO4 SMC4 FBXL15 APBB1 SSBP3 PCNX1 EGLN3 C1orf21 SDR42E2 ZNF692 ERN1 ATG14 PCMTD2 RBM38 S1PR1 CKAP2 TMEM181 STAM MRNIP PRR5 MAP7D1 VILL PTPN6 CPSF1 SIRT5 TNFAIP3 GPR132 PDCD7 USP20 ABLIM1 SLC2A4RG PSEN2 INPP5D RECQL5 CARD8 FYB1 CCDC88C CIZ1 DIS3L PASK MAGEH1 JAKMIP1 TSEN34 MAP4K1 PHF3 MARF1 YPEL3 THEM6 CASP8AP2 JAML MIS18BP1 PPP1R3E SDCCAG8 MIDEAS EME2 P2RX4 SMAD3 KMT5C MINK1 JOSD2 PHKB MAP2K6 ZNF683 MBP MST1 PMS1 TMEM245 THEMIS2 PGPEP1 ABCC10 FOXJ2 SOWAHD ZBP1 LDLRAP1 WASHC2C ZC3H12D CCNG2 ABTB1 FBXO32 PTPN22 BTN2A2 NUSAP1 INSIG1 TGFBR2 CCDC28A TCP11L2 CRTAP ARID4A DGKZ PCYOX1 TMEM63A MOB3A HDGFL2 PHF20 ACVR2B CASP8 ELMOD3 ZBTB1 STAT5B C1orf35 P4HTM RPS26 PACS1 BTN3A1 OGT ANKRA2 WDTC1 BLTP1 UBR2 TMC6 GLB1 FOXO3 PIDD1 NISCH FCSK RCSD1 ADGRG1 RGS1 LETMD1 MAP2K3 TBC1D14 DGLUCY RBL2 LZTS2 PIEZO1 CDCP1 ADRB2 FCGBP CLDN15 HERC1 KIZ SESN1 TTLL5 IL16 XPO1 SLC27A3 BAD GRAMD1A CEP164 TSPAN18 STARD9 TRIM23 EPB41 CASP6 TM7SF3 MPRIP PYHIN1 ELF2 DZIP3 PNISR BRCC3 MVB12B SDHA PRR5L CROCC TMEM94 PCID2 TEX264 ITGAX MMS19 STK38 RASSF3 S1PR4 GALM SNRPA CD5 SRSF8 SLC44A2 MIMS2 GNAO1 UNC13D ZYG11B USP21 TPCN1 TSHZ1 ANKS3 PCYOX1L LENG8 CBX1 PDK2 ZDHHC14 PER1 NAA16 ZNF92 SUFU IL23A TRABD COQ8A VAMP2 ZDHHC7 MIGA2 PHACTR2 DFFB HOPX HMGB2 HBP1 OSBPL5 CXXC1 XPC FCHSD1 POLH RCOR3 SFI1 STK36 SUPT4H1 PRUNE1 ATG16L1 INF2 F2R NCALD AGO4 SAMD1 ADD1 FLYWCH1 CACNA1I EHMT2 TACC3 TMEM204 ABCC1 KLHL24 ITPKB ABHD4 UCN UHRF2 MADD ANKRD13D SH2B1 MYO1F PLEKHG3 BTN3A3 KLF3 PPP2R5C FAM111A NMT2 GIMAP1 CARMIL3 SPG7 SORL1 DCP1B FBXL19 SERPINB9 SRSF5 FRAT1 ANKRD36B TM7SF2 PIK3R1 ADA MAPRE2 KLF2 ANAPC4 ETHE1 KLRC2 KMO RASGRP2 COG4 NUAK2 AHI1 CBR3 NTHL1 CD8B MIB2 SNRNP70 JMY ST8SIA6 BTN3A2 ORAI3 PROK2 TCF7 PNPLA6 CDIPT CAPS LRRC8D VPS26B EEIG1 NIN GALNT2 ABCA2 SIRAL2 CAMK4 ARHGEF18 RAB11FIP4 FLOT2 IRF3 SUSD1 DBP ZMYND8 TMEM91 SMC6 TTLL3 TMEM107 NAAA GLCCI1 TTC31 PGGHG ATM ING4 MPHOSPH9 TARBP1 NR1D2 NPRL2 MYO1G LRRC37B LHPP ANXA4 UPF3A ZNF862 IKBKE ZC3HAV1 GPD1L MED29 MTERF4 GTPBP3 ABCC5 GALT TSEN54 CCM2 ITGA6 PCMTD1 CEP68 ADCY7 IL17RA D2HGDH FDXR WDR48 TMEM120B RASA3 SNX20 SYNM KLHL17 SFXN3 DIP2A MAP3K3 CBX4 CCR3 NKTR USP48 NUMA1 LLGL2 VCL POLG2 MLXIP RBM43 GFPT2 MKNK2 FOXN2 PPP1R3F SGSM2 MT1E HEXIM1 BNIP3L HEATR5B BRD3 IL7R PLEKHF1 APOLD1 TGIF1 LMBR1L TMPO FAM8A1 FAM78A ULK1 PRKCA RFX7 FAM193B GMNN BIN1 DPEP2 HKDC1 ATG10 UNG BACE1 ZMYM3 ALDH3A2 TMEM42 NCK2 MGAT4A FBXO9 APBB1IP BRD8 PDCD4 KAT7 GADD45A NLRC3 DCK MRPS34 KBTBD3 NLRP1 TSC22D3 GALNT11 RAP1GAP2 ARL3 REL FOXP1 UBA7 ARHGAP45 ABCD4 DNAJB1 PPM1L CUL9 ASB2 HAGHL USP28
Column: mmc12.xlsx-DEG_IL-15-Unnamed_17

Genes (509): CDIPT ABCA2 PNPLA2 JAML KIF22 UNC93B1 DNAH11 GGA2 SYTL3 ABCB1 FGD3 KMO CCR3 PLCH2 ITGA6 STAT5B RSRP1 GRN ACAD8 LLGL2 FOXP1 FDXR BICDL1 TTLL3 IL24 TC2N ARID3A TNRC6B YPEL1 ATM TMX4 HSD17B4 ZNF692 SAMD3 IL7R ANKZF1 MRFAP1L2 THEMIS2 BTN3A3 OPTN ABCC5 WHRN SCRN2 SUFU TRABD SH3GLB2 PTPN6 YPEL3 HDAC5 RAP1GAP2 SNTB2 RASGRP2 COQ8A CTC1 FCRL6 CHMP4A DPEP2 MYLIP BBS1 SPTBN1 KMT5C VPS26B SERPINB9 NDUFAF6 MTERF4 GSTM4 TFDP2 KAT6B HSD17B11 MADD TTLL5 BEX4 VPS13A THRA TPM2 BRD3 SGSH EPB41 TPP1 PLCD1 ATG16L1 UHRF2 PLCG2 RRBP1 AHRR GLB1 SMC6 GFPT2 RNF139 KDM8 MGAT5 GIMAP1 FBXO32 PHF3 PTPN22 CKAP2 STARD9 MT1E GTPBP1 TMEM94 MAP2K3 MED23 RGS2 GAS2L1 HDHD3 INPP5D CNOT6L RGS1 SLC35D2 PRKCA MANBA CCP110 STK36 GNPTG TSC22D3 CXCR5 CCNG1 NPDC1 ABCC10 LSP1 ZC3HAV1 SH3BP1 ATP8B2 FOXN3 BNIP3L PHYH GAMT LIMD2 TET1 SLC27A3 DPY19L3 RALGAPA2 ATF7IP2 SLC12A9 TSPAN32 IL23A ABLIM1 NUMA1 ECHDC2 CCDC28A TCF7 PER1 GPR62 PRSS23 LBH MARF1 TMEM181 AMDHD2 CDC25B NR1D2 XPC CNPY3 DAPK2 EME2 ZBTB1 TNFAIP3 LTA4H DZIP3 ANXA4 CFAP36 RGP1 NLRP1 MCM7 PLAC8 VAT1 CD3G NAA16 GALNT11 LY9 GIMAP4 IGBP1 S1PR1 ABHD4 PSTPIP1 LRRC8A MAP3K3 VSIG1 SFXN3 NMT2 JAKMIP2 TPST2 GIMAP7 MYO1G TCP11L2 ABCA7 BTN3A2 GMDS TTC3 MYO1F APOLD1 KCNAB2 LMBR1L RBL2 KLHL24 LDLRAP1 SLC2A4RG DENND2D WASHC2C TSEN34 ZNF394 SCML4 FLI1 PPP1R3E EPC1 TOM1 FLYWCH1 SNRNP70 FAM229A USP53 MGLL CBR3 MAP4K1 SBK1 TMEM164 SLAMF8 INPP4A SMC4 WIPI2 NIN ASB2 CYTH1 FAM53C ASIC1 GRK5 PNPLA6 NAP1L4 HAGHL RASA3 DTYMK PYHIN1 PCED1A RBM38 TMEM14A FLNB POU2F2 JMY MXI1 CD5 WDR54 H2BC12 H2BC5 D2HGDH ITGAX ADA CFDP1 NHERF1 FOXO4 ADGRG5 TMEM107 ADAM8 CUL9 PPP2R5C ARHGAP9 CAT TMEM204 CDK19 PRR5L OSBPL7 PRKCB GADD45A TEX264 ELMOD3 PLCB2 TST CATSPERB PCMTD1 SNX2 ATG2A GRAMD1A ALDH16A1 AHNAK SPEF2 PCNT EHMT2 SUDS3 TMT1A HSDL2 SIGIRR MYO18A HSH2D CNPY4 CXXC1 IL17RA ZNF683 SESN3 GBA2 ADK CYB561 C19orf25 ALDH3A2 HIP1 HMGB2 KCTD7 SMAD3 ARHGEF18 TENT5C P2RX4 ATG14 TMEM120A MARCHF9 MRNIP SRRM2 ABTB1 STK38 GLCCI1 SLC2A11 ELAPOR2 CLSTN3 EZH1 RNPC3 BLTP1 FYB1 ZDHHC14 SAMD1 ALDH6A1 MINK1 SLC25A42 AHI1 APBB1 ODF2L MAP2K6 CD70 HBP1 DRC2 HEXIM1 FOXO1 PLD3 LTB4R ITGAM EVL RNPEP PKIA PRR5 TACC3 SUPT4H1 EPHX1 DUSP1 VPS16 REXO1 IL16 FRAT1 SNED1 SIRT2 TIMM22 PACS1 SEPTIN9 OSBPL5 CAMK4 ARHGEF1 UPF3A VAMP2 ANKRD36B R3HDM2 HMGB1 SDHA CROCC GRHPR CYB5A UCP2 JAKMIP1 THEM4 C1orf21 LRRC37B PDE3B EIF3F HECA BTG1 PASK ZC3H12D NME3 PLAAT4 FAM8A1 SDR42E2 CBX4 ZNF292 GYPC ATG4D AGAP3 CEP57 RNASET2 PNISR ATG16L2 ATAD2 INSIG1 CPNE1 NISCH SMARCC2 PITPNC1 BCAS3 VCL RIPOR2 MBD5 INTS1 AGO4 PINK1 DYNC2H1 GPR132 DNAH1 FLOT2 SPG7 SNRNP48 ZBTB38 BIN1 REL NCALD SFI1 CDK5 VILL MIMS2 DHRS1 BIN2 ARHGAP45 TSC2 CBLL1 UNG CD8B SGSM2 GPR155 DIXDC1 BTN3A1 MCUB WDTC1 DIP2A FAM117B TP53I13 ZNF92 CCDC69 CD46 H2AC6 CEP164 UNC13D TM7SF3 SYNE1 ZNF541 CAMKMT MIS18BP1 TMEM63A PGGHG NAAA CCDC14 MVB12B CACNA1I HMGA1 KLF2 ETHE1 ERO1B CRTAP PCMTD2 KLRC2 ZNF224 ARGLU1 PCYOX1 RASSF3 NFRKB MEGF8 NUSAP1 SORL1 PPP1R9B TMCC2 SIDT2 PPM1L KLHL3 TSPAN18 SIPA1 FANCG ACSS1 SYNGAP1 RIDA PNRC1 GALNT2 PIH1D1 STAT6 FGFBP2 SPPL2B CDCP1 CLMB ANKRD36C FCMR PHPT1 TSHZ1 PWWP3A PABPC1 MNMIP1 GALT ASPNAT PCYOX1L CREBRF PCNA PLEKHG3 RCSD1 IRF3 IL21R MIB2 FBXO9 CDKN1B RNF214 PBXIP1 TPP2 INF2 C1orf35 KDM3A SLC44A2 MKNK2 CENPC ZBP1 CCNG2 YPEL2 TMEM91 CIZ1
Column: mmc12.xlsx-DEG_IL-15-Unnamed_20

Genes (519): SAMD3 GNPTG NISCH BTN3A2 GPR132 SERPINB9 RGS1 COQ8A RASGRP2 CLSTN3 CCL5 MT-ND4L LMBR1L TMEM94 FGFBP2 GMDS CCP110 FOXN3 RBL2 FBXO9 SMC6 UNG AGO4 PCED1A ELAPOR2 PDE3B C19orf25 EPB41 PINK1 ABCC10 LTB4R RASSF3 OSBPL5 AHNAK CPNE1 TMEM107 FANCG DIXDC1 VAMP2 ATP8B2 CXXC1 GALNT2 THRA KMO GRHPR ZBTB1 GADD45A CYB5A PPM1L PDK3 LIMD2 TEX264 DHRS1 WIPI2 NDUFAF6 FDXR MARF1 SPEF2 GLCCI1 YPEL2 SMAD3 ZNF224 TPP1 CUL9 TFDP2 GIMAP4 PASK DTYMK SLC12A9 LTA4H CD3G ABLIM1 TCP11L2 MT1E BRD3 TTLL5 TMEM120A ITGA6 INTS1 CYTH1 ASIC1 MT-ND5 ASPNAT MEGF8 ZNF92 SIDT2 PRR5L PLAC8 REXO1 RGS2 BNIP3L CFAP36 CAT MVB12B PTPN6 TP53I13 DZIP3 HAGHL MT-ND2 FOXO1 TSEN34 MAP3K3 FGD3 ZBTB38 ADGRG5 CD8B GLB1 RNPEP MXI1 MT-CO2 UHRF2 ZNF292 ALDH16A1 CKAP2 FLNB HSDL2 YPEL1 SDHA TM7SF3 WASHC2C IL7R ABTB1 SDR42E2 MYO1F DENND2D MKNK2 ARHGEF1 EZH1 MANBA CAMKMT LDLRAP1 TNRC6B H2BC12 ANXA4 IL16 ABHD4 IL21R HIP1 CENPC ATAD2 CDC25B ASB2 BCAS3 AHI1 BLTP1 USP53 TSC22D3 BEX4 GAMT ACSS1 LBH TMT1A TPST2 ACAD8 RSRP1 HMGA1 FLOT2 HBP1 BTN3A3 CHMP4A VPS26B SYNGAP1 CNOT6L ZDHHC14 TSHZ1 CBLL1 D2HGDH C1orf35 SBK1 ABCB1 ABCA2 ITGAM SRRM2 CCNG2 VSIG1 PNPLA6 IL17RA CNPY4 ATF7IP2 SUDS3 MAP2K3 CCDC14 UCP2 EHMT2 ARID3A GPR155 MIMS2 CCR3 TMEM63A RAP1GAP2 ARHGEF18 TENT5C MBD5 RNPC3 SNED1 DUSP1 MGAT5 BIN2 PACS1 FAM53C ODF2L ECHDC2 ABCA7 GPR62 UPF3A H2AC6 YPEL3 NAAA SIPA1 TOM1 GBA2 PGGHG VILL DPEP2 SH3BP1 SMC4 PABPC1 H2BC5 CDK5 CEP57 HSD17B11 SESN3 PCNT CDIPT HDHD3 ADA SMARCC2 GFPT2 GIMAP7 VCL SPTBN1 ARHGAP45 APBB1 ZNF541 MCM7 CD70 PLCG2 GSTM4 MT-ATP6 MT-ATP8 TTLL3 WDTC1 MYO1G FLI1 EIF3F ABCC5 MCUB CD5 JAKMIP1 TST CYB561 PHYH RASA3 AGAP3 CBR3 GGA2 PCMTD2 INSIG1 WHRN TTC3 SLC44A2 CBX4 AMDHD2 NAP1L4 EPC1 DCAF8 NPDC1 PITPNC1 CFDP1 ERO1B EME2 CDCP1 PRSS23 XPC BICDL1 SCRN2 MIS18BP1 KLRC2 TC2N SLAMF8 NMT2 IGBP1 PER1 SFI1 WDR54 ALDH3A2 MT-ND1 SNRNP48 IRF3 RRBP1 CCNG1 ZNF394 HDAC5 SUPT4H1 MT-CYB DRC2 TMCC2 TET1 PBXIP1 PLEKHG3 IL23A CROCC NUSAP1 PCNA SPPL2B S1PR1 ANKRD36C PLCH2 TRABD CCDC28A SLC27A3 VPS13A ARHGAP9 SAMD1 P2RX4 CEP164 PRR5 CACNA1I UNC13D AHRR ALDH6A1 FCMR NLRP1 SLC2A4RG SIRT2 MRNIP ZC3H12D MINK1 PHPT1 SLC35D2 CRTAP TMEM14A FAM117B CXCR5 PYHIN1 CIZ1 CNPY3 SFXN3 GRN PKIA HEXIM1 CREBRF FOXO4 TMEM164 MNMIP1 KMT5C CDK19 TMEM91 ELMOD3 TNFAIP3 STAT5B LY9 ETHE1 RBM38 RALGAPA2 PNPLA2 PTPN22 GAS2L1 KIF22 TPM2 PPP1R9B LRRC8A KLF2 ZC3HAV1 ATG16L1 RNASET2 MYO18A TMEM204 ANKRD36B PRKCB CATSPERB MAP4K1 RNF214 IL24 SNRNP70 SGSM2 KDM8 SYTL3 MIB2 ATG16L2 DNAH11 STK38 STARD9 ITGAX ATG4D DNAH1 APOLD1 PNISR JAKMIP2 HSD17B4 GTPBP1 NHERF1 HMGB2 THEMIS2 SPG7 ATM PLCB2 TSPAN18 GALT KAT6B POU2F2 NUMA1 PCYOX1L FAM8A1 OSBPL7 TCF7 CAMK4 FLYWCH1 MADD GRAMD1A NAA16 KCTD7 FCRL6 RCSD1 OPTN PIH1D1 NFRKB CTC1 R3HDM2 TMEM181 NME3 SYNE1 KCNAB2 HMGB1 FRAT1 GALNT11 LLGL2 EVL TSC2 KDM3A RNF139 SIGIRR PRKCA KLHL24 HECA RIPOR2 JAML ANKZF1 DPY19L3 ZNF692 DAPK2 SH3GLB2 MGLL FAM229A KLHL3 TPP2 SORL1 SLC2A11 PLAAT4 HSH2D MAP2K6 PCMTD1 FBXO32 EPHX1 MT-CO1 INF2 CDKN1B CLMB PLD3 ARGLU1 DYNC2H1 ADAM8 LSP1 MT-ND4 SNX2 SGSH CCDC69 MYLIP REL UNC93B1 SLC25A42 JMY PPP1R3E FYB1 VAT1 IKBKE SUFU PPP2R5C INPP5D DIP2A ATG14 NCALD BTN3A1 C1orf21 GRK5 VPS16 BTG1 TIMM22 FOXP1 TSPAN32 ZBP1 STAT6 LRRC37B PCYOX1 RGP1 PSTPIP1 INPP4A STK36 BIN1 PNRC1 THEM4 ATG2A SNTB2 GYPC SCML4 TACC3 ADK ZNF683 NR1D2 TMX4 NIN CD46 MTERF4 PHF3 GIMAP1 PLCD1 RIDA BBS1 MED23
Column: mmc12.xlsx-DEG_IL-15-Unnamed_27

Genes (53): SF1 SPPL2B ALKBH7 NXF1 SNRNP70 SRSF5 HSPA8 RGP1 MAN1A1 ELP1 SLC38A2 H2AC20 EIF3F CCNL2 PHLDA2 GET4 KIF2C PTPN7 KRR1 KLRB1 EIF4B SLC7A11 PABPC1 THAP12 EPAS1 SNRNP48 PLCH2 TBL3 TP53I13 TMED10 TIPRL CDK5R1 GPX4 STK11IP RFLNB COTL1 ODC1 RPS26 PBX4 RBM38 CCNL1 ITGAX PAXBP1 LMNA SIRAL2 CD7 H1-4 H1-2 SRSF6 RSRP1 ARMC5 ARGLU1 MATK
Column: mmc12.xlsx-DEG_IL-15-Unnamed_30; mmc12.xlsx-DEG_IL-15-Unnamed_37

Genes (27): IER2 CD69 DUSP5 RGS1 PHLDA1 FOSB DUSP6 VMP1 FOS NFKBIZ PKM PPP1R15A XBP1 JUNB EGR1 TNF TAFA2 PIM1 HBEGF GADD45G HILPDA FRMD4B SPRY1 CD164 BTG2 PAM KLF6
Column: mmc12.xlsx-DEG_IL-15-Up-regulated_genes; mmc12.xlsx-DEG_IL-15-Unnamed_48

Paper: PMC7049906 (part 2 of 5)
